Paper: PMC6726694
Gene lists read by software from the paper's tables and supplementary files (Rummagene). Names were converted to human gene symbols, whatever the organism studied; row order is not kept.

Column: CAS-110-2941-s011.xls-Table_S10-Table_S10_Sequence_of_primers_for_quantitative_real-time_PCR_of_27_gene_candidates
Caption: and tumor tissues from different types of cancer described in a public database (Table **S9**)  Click here for additional data file
Genes (30): ANPEP, TGFBR1, ECM1, ADAM8, SERPINE1, ADAM17, S100A9, CXCL8, PDGFA, THBS1, CXCL1, ITGAV, ADAM9, VEGFA, FN1, C3AR1, CTSB, VEGFC, ITGB2, ANXA1, HMGB1, C5AR1, LEF1, ADAM15, ADAM33, RHOA, ADAM10, CCL5, PF4, GAPDH
